Source: Rummagene, which extracts columns of genes from supplementary tables. Genes are given as human symbols even where the study used another organism, and not in the table's order.

Genes (7): ALK, EGFR, IGF1R, KDR, MET, PDGFRA, PTK7
Column: 12943_2018_Article_790.nxml--Gene_Symbol
Caption: A very first report for role of tyrosine phosphorylation was reported in **1**  Biological Characteristics of Some of the Receptor Tyrosine Kinases Reported in Esophageal Squamous Cell CarcinomaMotifEGFRIGF1RMETFMS related tyrosine kinase 1KDRPDGFRA5q32ALKPTK7

Paper: PMC5817798
